Paper: PMC11259625
Source: Rummagene, which extracts columns of genes from supplementary tables. Genes are given as human symbols even where the study used another organism, and not in the table's order.

Column: main.nxml-Table_2-Annotation
Genes (30): PLOD1, THBS1, P3H2, PCOLCE2, BCAN, ITGA4, DMD, NID2, SDC4, COL9A2, AGRN, FN1, COL8A1, IBSP, ICAM1, ADAMTS10, LTBP4, ITGA8, ITGA7, ICAM5, FMOD, ITGA5, COL8A2, LRP4, TGFB2, SERPINE1, COL4A1, MMP17, CTSB, NTN4
